Paper: PMC6262171
Source: Rummagene, which extracts columns of genes from supplementary tables. Genes are given as human symbols even where the study used another organism, and not in the table's order.

Column: tre-08-592-7522-1.nxml--Code
Caption: cervical dystonia were recruited through the movement disorders clinic at St. Vincent’s University Hospital (**Table 1**)  Summary of Participants with CDCD1CD2CD3CD4CD5CD6CD7CD8
Genes (6): CD6, CD2, CD5, CD4, CD7, CD8A
